Paper: PMC10239307
Source: Rummagene, which extracts columns of genes from supplementary tables. Genes are given as human symbols even where the study used another organism, and not in the table's order.

Column: 9595201.f11.pdf-0-Gene_stable_ID; 9595201.f11.pdf-0-Gene_name; 9595201.f11.pdf-0-SYMBOL
Caption: Supplementary Table 3: list of differential gene expression in OSCC tumor samples compared to the adjacent normal tissue samples  Click here for additional data file
Genes (34): AURKA, BAK1, CCN4, CCNE1, CDC25B, CDC6, E2F1, FOXP3, FTL, GTSE1, HIF1A, HMMR, ICAM1, ITGA3, ITGA6, LAMB1, LAMC2, MCAM, MCUB, MMP9, MTFR1, NDE1, ORC1, PDGFB, PLAUR, PYCARD, RAD51, SEMA3C, SNAI2, TP63, TPX2, TREM2, TYMP, VMP1

Column: 9595201.f11.pdf-1-ENSG00000105329; 9595201.f11.pdf-1-TGFB1; 9595201.f11.pdf-1-TGFB1_1
Caption: Supplementary Table 3: list of differential gene expression in OSCC tumor samples compared to the adjacent normal tissue samples  Click here for additional data file
Genes (34): ACOT9, ACVR1, CAV1, CENPF, CHPF, CKS2, COL1A1, CYP27B1, ENO2, FN1, FOXM1, GLS, IFI6, IFIT2, KIF14, MET, MGME1, MTHFD1L, NEK2, PDGFRB, PFN1, PGF, PKMYT1, PLAU, PSMB2, RAB32, RAB38, RAC2, SERPINE1, SPARC, TGFBR1, TNFAIP6, TNFSF10, YWHAH

Column: 9595201.f11.pdf-2-ENSG00000129474; 9595201.f11.pdf-2-AJUBA; 9595201.f11.pdf-2-AJUBA_1
Caption: Supplementary Table 3: list of differential gene expression in OSCC tumor samples compared to the adjacent normal tissue samples  Click here for additional data file
Genes (34): ACKR3, ADAM10, ADAM8, APP, CCNA1, CCNA2, CCNB1, CDH13, CDKN2A, CTSK, CXCL13, DTL, EGFR, ETS1, FEZ1, GJA1, GPNMB, HMGA2, ITGAV, ITGB1, MMP14, MTFR2, PLA2G7, POSTN, RHOC, RRAS2, RSAD2, SACK1A, SEMA7A, SKP2, THY1, TRIM21, VEGFC, WNT7A

Column: 9595201.f11.pdf-3-ENSG00000157456; 9595201.f11.pdf-3-CCNB2; 9595201.f11.pdf-3-CCNB2_1
Caption: Supplementary Table 3: list of differential gene expression in OSCC tumor samples compared to the adjacent normal tissue samples  Click here for additional data file
Genes (34): AXL, BPGM, BRMS1, CCL11, CCNF, CD151, CDK1, CKS1B, CLEC7A, CXCL10, F2RL1, FADD, FOXC2, GREM1, HAS2, IFI27, ITGA2, ITGA5, LRRC15, MELK, MX1, PDPN, PIK3CD, PLK1, PSMD2, PTK2, RAD21, ROR2, SHC1, SLC25A32, SPHK1, STAT2, TYMS, YWHAZ

Column: 9595201.f11.pdf-4-ENSG00000178999; 9595201.f11.pdf-4-AURKB; 9595201.f11.pdf-4-AURKB_1
Caption: Supplementary Table 3: list of differential gene expression in OSCC tumor samples compared to the adjacent normal tissue samples  Click here for additional data file
Genes (19): C5AR1, CALR, CCL5, COL18A1, CPNE1, F2R, FLNA, INF2, MLLT11, MX2, NEFL, PDGFA, PSMB9, RCC2, SOCS1, TMSB4X, TNFRSF18, TUBB, TWIST2
